Source: Rummagene, which extracts columns of genes from supplementary tables. Genes are given as human symbols even where the study used another organism, and not in the table's order.

Genes (11): CX3CL1, CXCL16, CXCL2, CXCL1, CCL28, CCL2, CXCL8, CCL11, CXCL12, CCL5, CCL25
Column: biomolecules-05-00223.nxml--Systematic_Name
Caption: of mRNA stability, translation, and mechanisms regulating the cytokine intracellular storage, transport, and release. **Table 1**  Chemokines released by ovarian cancer cellsCCL2CCL5CCL11CCL25CCL28CXCL1CXCL2CXCL8CXCL12CXCL16CX3CL1XCL1/2

Paper: PMC4384120
